Paper: PMC3892431
Gene lists read by software from the paper's tables and supplementary files (Rummagene). Names were converted to human gene symbols, whatever the organism studied; row order is not kept.

Column: v1.xml-TABLE_2-Genesymbol
Genes (11): GAD1, INPPL1, INS, IRF1, MAP3K1, PDX1, PRKCD, SOCS6, TNFRSF1B, TRAF6, VAMP2
